Paper: PMC3017868
Gene lists read by software from the paper's tables and supplementary files (Rummagene). Names were converted to human gene symbols, whatever the organism studied; row order is not kept.

Column: 1471-2164-11-672-S2.XLS-Sheet1-Additional_file_1_Table_S1
Caption: responses, including the inflammatory response, acute-phase proteins response, apoptosis and cell death programs. At **2**  Additional file 2Table S1 - Kinetic profiles of host gene expression modulated by B. pseudomallei infection in both liver and spleen  Click here for file
Genes (230): AQP8 PKM DUSP11 CDKN1A ATG16L2 CSF2 C1QB SAA4 GADD45B HK2 PDHB BID NOD1 IL12RB1 PARP12 F7 C9 PSME1 F13B P2RY14 SOX9 C1QA SAA1 NR1I3 IFI44 C4B PDK3 DDC S100A11 ICAM1 FPR1 P2RY13 SOCS1 TLR5 CXCL12 IL1B FNDC3A NFKB2 C2 CXCL11 CREB3 TLR4 CELA3A CD14 GSTT2 S100A9 KHK MGST3 IL27 TNFAIP2 IL15RA IL11 TRAF6 GPX2 GPX7 APOA5 APOA2 AQP11 LBP OAS2 CCL17 TNFAIP3 STAT2 PLAT CFP TAP1 F11 GSTZ1 P2RY2 C8A IFI35 MMP14 IRAK3 FNDC3B BIRC3 ARG2 MMP8 SOD2 GSTM3 IRF5 LDHA PGAM1 NLRP3 DUSP8 GSTA4 KLK1 PARP14 CD55 S100A8 CXCL16 GPX3 PNP NR1I4 PDK1 IL1RAP RIPK2 IL23A CCL11 CFHR1 PLA2G7 PRSS2 IFI27 C1QC PSMD8 PSMB10 F8 AQP9 ENO1 AQP4 OASL IL18 HP TLR7 GSTM2 BIRC2 IL33 NOD2 C1QTNF1 PRKCB LITAF ENO2 SOCS2 GSR AQP1 PLAU PLA2G1B P2RX4 CTSS CTSD PGK1 FAAH NOS2 GSTM1 KLKB1 C4A MAP3K1 TLR3 FTH1 CCL24 PSMD9 IL15 UBD GAPDH CD40 CXCL13 TAP2 STAT3 DUSP16 DUSP6 TLR6 CP PSMA7 IL6 IL7 IRF8 PFKM PFKP TLR2 GSTT1 HK3 CXCR2 DDIT3 ALDOA PRSS1 C6 GSTM4 IL1R2 MMP3 IL18BP PSMA4 CTSF CD28 IL4I1 PANX1 PSMD10 PLAUR C8G PSMB8 STAT1 NOXO1 ALDOC ELANE TNFRSF1A F5 JAK2 MASP1 PDK2 NFKB1 IRF7 C8B SAA2 TNFSF10 CELA1 MAP3K8 CFB F10 F3 MMP9 CTSC PSMB9 MMP7 MAP3K12 TAB2 PRSS23 CTSZ SOCS3 S100A6 IFI30 MAP3K14 C3 FGL1 PFKL ITIH4 MMP2 MIF IL1A TGM2 PDK4 EIF2AK2 GSTO1 SHISA5 IRAK2 ARG1 IRF1 SFTPD KLK4 MASP2 C1R IL10 MMP13
